Paper: PMC3258008
Source: Rummagene, which extracts columns of genes from supplementary tables. Genes are given as human symbols even where the study used another organism, and not in the table's order.

Column: fmicb-02-00271.nxml--Gene
Caption: critical roles of both cellular and viral miRNAs in KSHV infection (Summarized in Table **2**)  Kaposi’s sarcoma-associated herpesvirus-encoded miRNAs as mediators in virus–host interactionsRTAIκBp21MAFNFIBCEBPBRBL2MICBTWEAKRIKKεSMAD5BACH1THBS1BCLF1vIL-6hIL-6p300PANvFLIPDroshaCREB/p300
Genes (12): ADA2 BACH1 CEBPB EP300 MAF MICB NFIB RBL2 SMAD5 TCEAL1 THBS1 TNFRSF12A
